Paper: PMC2937163
Gene lists read by software from the paper's tables and supplementary files (Rummagene). Names were converted to human gene symbols, whatever the organism studied; row order is not kept.

Column: v1.xml-Table_5-Gene
Genes (35): FECH, WDR7, ONECUT2, DSEL, MALT1, TCF4, SERPINB5, ZNF532, PMAIP1, ST8SIA3, ALPK2, CD226, POLI, CDH7, RNF152, DCC, CCDC102B, SERPINB7, CCDC68, DOK6, TXNL1, ZCCHC2, GRP, TMX3, PIGN, SEC11C, BCL2, VPS4B, CDH20, ATP8B1, NEDD4L, BOD1L2, PHLPP1, CCBE1, MC4R
